Gene lists read by software from the paper's tables and supplementary files (Rummagene). Names were converted to human gene symbols, whatever the organism studied; row order is not kept.

Genes (5): BAG6 C6orf47 CLIC1 GPANK1 PRB3
Column: v1.xml-Table_5-Guest

Paper: PMC6240481
